Paper: PMC12340439
Source: Rummagene, which extracts columns of genes from supplementary tables. Genes are given as human symbols even where the study used another organism, and not in the table's order.

Column: main.nxml-Table_3-Receptor
Genes (10): ADCYAP1R1 CALCR CALCRL GCGR GHRHR GIPR GLP1R PTH1R PTH2R SCTR
